Gene lists read by software from the paper's tables and supplementary files (Rummagene). Names were converted to human gene symbols, whatever the organism studied; row order is not kept.

Genes (43): ALPK3, BAG3, BMPR2, CACNA1C, CASQ2, CDK13, CHD7, DES, DMD, DNAH11, DSG2, DSP, ELN, FLCN, FLNC, FLT4, GATA4, JAG1, JPH2, KCNH2, KCNQ1, LAMP2, LMNA, MYBPC3, MYH7, NFE2L2, NODAL, NOTCH1, PKD2, PKP2, PRDM16, PRKAG2, PTPN11, RBM20, RYR2, SCN5A, SETD5, TBX20, TECRL, TNNI3, TNNT2, TPM1, TTN
Column: main.nxml-Table_5-Gene

Genes (106): ACTC1, ACVR1, ACVR2B, ADAMTS10, ANKRD11, ARID1A, ARID1B, B3GAT3, BCOR, BMPR2, BRAF, CDK13, CHD4, CHD7, CITED2, CREBBP, CRELD1, DLL4, DOCK6, EFTUD2, EHMT1, ELN, EVC, EVC2, FBN1, FGFR2, FLNA, FLT4, FOXC1, FOXC2, FOXH1, GATA4, GATA5, GATA6, GDF1, GJA1, GPC3, HAND1, HAND2, HRAS, INVS, JAG1, KANSL1, KAT6A, KAT6B, KDM6A, KMT2A, KMT2D, KRAS, MAP2K1, MAP2K2, MED13L, MEIS2, MESP1, MYBPC3, MYH11, MYH6, MYH7, NF1, NIPBL, NKX2-5, NKX2-6, NODAL, NOTCH1, NOTCH2, NPHP3, NPHP4, NR2F2, NRAS, NSD1, PBX1, PITX2, PRDM6, PRKD1, PTPN11, RAB23, RAD21, RAF1, RIT1, SALL1, SALL4, SF3B4, SHOC2, SMAD3, SMAD4, SMAD6, SMARCA4, SMARCB1, SMARCE1, SMC1A, SMC3, SON, SOS1, STRA6, TAB2, TBX1, TBX20, TBX5, TFAP2B, TGFBR1, TGFBR2, TLL1, UBR1, ZEB2, ZFPM2, ZIC3
Column: mmc2.xlsx-Supp_tab_5-Supplementary_Table_5_List_of_selected_Genes_for_each_diagnosis_for_Tier_1_analysis_and_the_expanded_Tier_2_analysis_gene_list

Genes (23): ACTC1, ACTN2, ALPK3, CACNA1C, DES, FHL1, FHOD3, FLNC, GLA, LAMP2, MYBPC3, MYH7, MYL2, MYL3, PLN, PRKAG2, PTPN11, RAF1, RIT1, TNNI3, TNNT2, TPM1, TTR
Column: mmc2.xlsx-Supp_tab_5-Unnamed_1

Genes (8): DES, DSC2, DSG2, DSP, JUP, PKP2, PLN, TMEM43
Column: mmc2.xlsx-Supp_tab_5-Unnamed_2

Genes (31): ACTC1, ACTN2, ALPK3, ANKRD1, BAG3, CRYAB, CSRP3, DES, DMD, DSG2, DSP, FHL1, FLNC, ILK, LAMA4, LAMP2, LDB3, LMNA, MYBPC3, MYH7, NEXN, PLN, RBM20, SCN5A, TMEM43, TNNC1, TNNI3, TNNT2, TPM1, TTN, VCL
Column: mmc2.xlsx-Supp_tab_5-Unnamed_3

Genes (6): ACTC1, ACTN2, MYBPC3, MYH7, TNNT2, TPM1
Column: mmc2.xlsx-Supp_tab_5-Unnamed_4

Genes (9): CACNA1C, CALM1, CALM2, KCNE1, KCNE2, KCNH2, KCNJ2, KCNQ1, SCN5A
Column: mmc2.xlsx-Supp_tab_5-Unnamed_6

Genes (416): AARS2, ABCC9, ACAD9, ACADVL, ACTA1, ACTA2, ADAM19, ADAMTSL4, ADGRV1, AFF4, AGK, AGL, AGPAT2, AHI1, AKAP9, ALDH1A2, ALDOA, ALG10, ALMS1, ALX3, AMER1, ANK2, ANK3, ANKS6, ANO5, APC, APOB, ARHGAP31, ARHGEF11, ARL6, ARX, ATP5F1A, ATP5F1E, ATPAF2, ATR, B3GALT6, B4GALT7, BBS1, BBS10, BBS12, BBS2, BBS4, BBS5, BBS7, BBS9, BCAR1, BCS1L, BMP4, BMPR1A, BSCL2, CACNA2D1, CACNB2, CALR3, CASZ1, CAV3, CBL, CCN1, CD80, CDH2, CDH23, CDKN1C, CEP152, CEP290, CEP63, CFAP53, CFC1, CHST14, CHST3, COA5, COA8, COL1A1, COL1A2, COL2A1, COL5A1, COL5A2, COQ2, COX10, COX14, COX15, COX20, COX6B1, COX8A, CPAP, CRIPTO, CTNNA3, CYB5R3, CYC1, DAND5, DCHS1, DDX11, DGUOK, DHCR7, DLC1, DNAAF2, DNAH1, DNAH10, DNAH11, DNAH12, DNAH2, DNAH3, DNAH5, DNAH6, DNAH7, DNAI1, DNAI2, DNAJC19, DOK7, DOLK, DRD5, DTNA, DYNC2H1, E2F4, ECE1, ECE2, ECT2L, EFNB1, EGFR, ELAC2, EMD, ENO3, EP300, EPG5, EPHB4, EPS15, ERBB3, ERBB4, ESCO2, ETS1, EYA1, EYA4, EYS, FAH, FASTKD2, FBN2, FBXL4, FGD5, FGF12, FGFR1, FGFR3, FKTN, FOXF1, FOXL1, FOXO1, FOXP1, FOXRED1, FRYL, FTO, FXN, G6PC1, GAA, GALNS, GALNT11, GATAD1, GBE1, GCC2, GDF6, GJA5, GLB1, GLI1, GLI3, GNPTAB, GPC5, GPC6, GPD1L, GRIN2A, GTPBP3, GYG1, GYS1, GYS2, HADH, HAS2, HCCS, HCN4, HDAC8, HEY2, HFE, HPGD, HSD17B10, HTT, HYDIN, HYLS1, IFT172, IQGAP1, IRF6, IRX1, IRX4, ISL1, JARID2, JPH2, KCNA5, KCND2, KCND3, KCNE3, KCNE5, KCNJ5, KCNJ8, KDR, KIAA0586, KLF1, KMT2C, LAMA5, LDHA, LEFTY2, LIAS, LIMS1, LTBP2, LYRM7, LZTR1, MAML2, MAP3K7, MAP3K7CL, MATR3, MCTP2, MDM4, MED12, MEF2C, MEGF8, MEIS1, MGME1, MIB1, MID1, MKKS, MKS1, MLYCD, MMP21, MPV17, MRAS, MRPL3, MRPL44, MRPS22, MTO1, MYLK2, MYO15A, MYOCD, MYOM1, MYOZ2, MYPN, MYRF, NDUFA1, NDUFA10, NDUFA11, NDUFA12, NDUFA2, NDUFA9, NDUFAF1, NDUFAF2, NDUFAF3, NDUFAF4, NDUFAF5, NDUFAF6, NDUFB11, NDUFB3, NDUFB9, NDUFS1, NDUFS2, NDUFS3, NDUFS4, NDUFS6, NDUFS7, NDUFS8, NDUFV1, NDUFV2, NEBL, NEK2, NME8, NONO, NPPA, NRAP, NRP1, NSD2, NTRK3, NUBPL, NUP155, NUP188, OBSCN, ODAD1, OFD1, OPA1, PCM1, PCNT, PDE6B, PDGFRA, PDLIM3, PET100, PFKM, PGAM2, PHF6, PHKA2, PHKG2, PIGL, PIGO, PIGV, PKD1, PKD1L1, PKD2, PKHD1, PKHD1L1, PLD1, PLOD1, PLXND1, PMFBP1, POTEI, PPA2, PPEF2, PPP1CB, PRDM1, PRDM16, PRKN, PSEN1, PSEN2, PTPDC1, PYGL, RAI1, RANBP2, RANGRF, RAPSN, RASA1, RBBP8, RBFOX2, RECQL4, RERE, ROBO1, ROBO4, ROCK1, ROCK2, RPGR, RRM2B, RSPH4A, RSPH9, SCN10A, SCN1B, SCN2B, SCN3B, SCN4B, SCO1, SCO2, SDHA, SDHAF1, SDHD, SEMA3A, SEMA3D, SEMA3E, SESN1, SETBP1, SGCB, SGCD, SHOX2, SLC22A5, SLC25A3, SLC25A4, SLC37A4, SLC40A1, SLMAP, SMAD2, SMARCA2, SMG9, SNRPB, SNTA1, SOS2, SOX9, SPAG1, SPRED1, SPTBN5, STAG2, SUCLA2, SUCLG1, SURF1, SYNE1, SYNE2, TACO1, TBX2, TBX3, TCAP, TECRL, TFAM, TGFB3, TK2, TKT, TMEM126A, TMEM126B, TMEM260, TMEM70, TMEM87B, TMPO, TNNI3K, TRDN, TRIM32, TRPM4, TSFM, TTC19, TTC3, TTC8, TTLL10, TTLL6, TUBB3, TUBGCP6, TWIST1, TXNL4A, TXNRD2, TYMP, UGDH, UQCC2, UQCC3, UQCRB, UQCRC2, UQCRQ, USH2A, USP34, VEGFA, WASHC5, WDR11, WDR27, WNK1, WNK4, WNT2, YARS2
Column: mmc2.xlsx-Supp_tab_5-Unnamed_9

Genes (417): AARS2, ABCC9, ACAD9, ACADVL, ACTA1, ACTA2, ADAM19, ADAMTSL4, ADGRV1, AFF4, AGK, AGL, AGPAT2, AHI1, AKAP9, ALDH1A2, ALDOA, ALG10, ALMS1, ALX3, AMER1, ANK2, ANK3, ANKS6, ANO5, APC, APOB, ARHGAP31, ARHGEF11, ARL6, ARX, ATP5F1A, ATP5F1E, ATPAF2, ATR, B3GALT6, B4GALT7, BBS1, BBS10, BBS12, BBS2, BBS4, BBS5, BBS7, BBS9, BCAR1, BCS1L, BMP4, BMPR1A, BSCL2, CACNA2D1, CACNB2, CALR3, CASZ1, CAV3, CBL, CCN1, CD80, CDH2, CDH23, CDKN1C, CEP152, CEP290, CEP63, CFAP53, CFC1, CHST14, CHST3, COA5, COA8, COL1A1, COL1A2, COL2A1, COL5A1, COL5A2, COQ2, COX10, COX14, COX15, COX20, COX6B1, COX8A, CPAP, CRIPTO, CTNNA3, CYB5R3, CYC1, DAND5, DCHS1, DDX11, DGUOK, DHCR7, DLC1, DNAAF2, DNAH1, DNAH10, DNAH11, DNAH12, DNAH2, DNAH3, DNAH5, DNAH6, DNAH7, DNAI1, DNAI2, DNAJC19, DOK7, DOLK, DRD5, DTNA, DYNC2H1, E2F4, ECE1, ECE2, ECT2L, EFNB1, EGFR, ELAC2, EMD, ENO3, EP300, EPG5, EPHB4, EPS15, ERBB3, ERBB4, ESCO2, ETS1, EYA1, EYA4, EYS, FAH, FASTKD2, FBN2, FBXL4, FGD5, FGF12, FGFR1, FGFR3, FKTN, FOXF1, FOXL1, FOXO1, FOXP1, FOXRED1, FRYL, FTO, FXN, G6PC1, GAA, GALNS, GALNT11, GATAD1, GBE1, GCC2, GDF6, GJA5, GLB1, GLI1, GLI3, GNPTAB, GPC5, GPC6, GPD1L, GRIN2A, GTPBP3, GYG1, GYS1, GYS2, HADH, HAS2, HCCS, HCN4, HDAC8, HEY2, HFE, HPGD, HSD17B10, HTT, HYDIN, HYLS1, IFT172, IQGAP1, IRF6, IRX1, IRX4, ISL1, JARID2, JPH2, KCNA5, KCND2, KCND3, KCNE3, KCNE5, KCNJ5, KCNJ8, KDR, KIAA0586, KLF1, KMT2C, LAMA5, LDHA, LEFTY2, LIAS, LIMS1, LTBP2, LYRM7, LZTR1, MAML2, MAP3K7, MAP3K7CL, MATR3, MCTP2, MDM4, MED12, MEF2C, MEGF8, MEIS1, MGME1, MIB1, MID1, MKKS, MKS1, MLYCD, MMP21, MPV17, MRAS, MRPL3, MRPL44, MRPS22, MTO1, MYLK2, MYO15A, MYOCD, MYOM1, MYOZ2, MYPN, MYRF, NDUFA1, NDUFA10, NDUFA11, NDUFA12, NDUFA2, NDUFA9, NDUFAF1, NDUFAF2, NDUFAF3, NDUFAF4, NDUFAF5, NDUFAF6, NDUFB11, NDUFB3, NDUFB9, NDUFS1, NDUFS2, NDUFS3, NDUFS4, NDUFS6, NDUFS7, NDUFS8, NDUFV1, NDUFV2, NEBL, NEK2, NME8, NONO, NPPA, NRAP, NRP1, NSD2, NTRK3, NUBPL, NUP155, NUP188, OBSCN, ODAD1, OFD1, OPA1, PCM1, PCNT, PDE6B, PDGFRA, PDLIM3, PET100, PFKM, PGAM2, PHF6, PHKA2, PHKG2, PIGL, PIGO, PIGV, PKD1, PKD1L1, PKD2, PKHD1, PKHD1L1, PLD1, PLOD1, PLXND1, PMFBP1, POTEI, PPA2, PPEF2, PPP1CB, PRDM1, PRDM16, PRKN, PSEN1, PSEN2, PTPDC1, PYGL, RAI1, RANBP2, RANGRF, RAPSN, RASA1, RBBP8, RBFOX2, RECQL4, RERE, ROBO1, ROBO4, ROCK1, ROCK2, RPGR, RRM2B, RSPH4A, RSPH9, SCN10A, SCN1B, SCN2B, SCN3B, SCN4B, SCO1, SCO2, SDHA, SDHAF1, SDHD, SEMA3A, SEMA3D, SEMA3E, SESN1, SETBP1, SGCB, SGCD, SHOX2, SLC22A5, SLC25A3, SLC25A4, SLC37A4, SLC40A1, SLMAP, SMAD2, SMARCA2, SMG9, SNRPB, SNTA1, SOS2, SOX9, SPAG1, SPRED1, SPTBN5, STAG2, SUCLA2, SUCLG1, SURF1, SYNE1, SYNE2, TACO1, TBX2, TBX3, TCAP, TECRL, TFAM, TGFB3, TK2, TKT, TMEM126A, TMEM126B, TMEM260, TMEM70, TMEM87B, TMPO, TNNI3K, TRDN, TRIM32, TRPM4, TSFM, TTC19, TTC3, TTC8, TTLL10, TTLL6, TUBB3, TUBGCP6, TWIST1, TWNK, TXNL4A, TXNRD2, TYMP, UGDH, UQCC2, UQCC3, UQCRB, UQCRC2, UQCRQ, USH2A, USP34, VEGFA, WASHC5, WDR11, WDR27, WNK1, WNK4, WNT2, YARS2
Column: mmc2.xlsx-Supp_tab_5-Unnamed_10

Genes (35): ALPK3, BAG3, CACNA1C, CASQ2, CDK13, CHD7, DES, DMD, DSG2, DSP, ELN, FLNC, FLT4, GATA4, JAG1, JPH2, KCNH2, KCNQ1, LAMP2, LMNA, MYBPC3, MYH7, NODAL, NOTCH1, PKP2, PRKAG2, PTPN11, RBM20, RYR2, SCN5A, TBX20, TNNI3, TNNT2, TPM1, TTN
Column: mmc2.xlsx-Supp_tab_6-Unnamed_3

Paper: PMC11613726
